Gene lists read by software from the paper's tables and supplementary files (Rummagene). Names were converted to human gene symbols, whatever the organism studied; row order is not kept.

Genes (29): AGR2, ARX, ASB2, BOLA2B, BRME1, CARMIL2, CCDC181, CDH23, CPN1, EFHB, ENTREP1, FRMD4B, IL12A, KRT4, MUC5AC, MUC5B, NRN1, OR51E2, PALMD, PHOSPHO1, RBP1, ROS1, SCEL, SORCS2, SYNDIG1, TMEM63C, UGT2A3, VTN, ZNG1F
Column: 41598_2025_9018_MOESM2_ESM.xlsx-control_vs_0_4µM_PRELP-Table_S3_Differentially_expressed_genes_between_control_and_0_4_µM_PRELP

Genes (30): AGR2, ARX, ASB2, BOLA2B, BRME1, CARMIL2, CCDC181, CDH23, CPN1, EFHB, ENTREP1, FCGBP, FRMD4B, IL12A, KRT4, MUC5AC, MUC5B, NRN1, OR51E2, PALMD, PHOSPHO1, RBP1, ROS1, SCEL, SORCS2, SYNDIG1, TMEM63C, UGT2A3, VTN, ZNG1F
Column: 41598_2025_9018_MOESM2_ESM.xlsx-control_vs_0_4µM_PRELP-Unnamed_6

Genes (723): ABCC6, ABCC8, ABLIM2, ABLIM3, ACER2, ACHE, ACSF2, ACSL5, ADAM19, ADAMTS10, ADAMTS13, ADAMTS2, ADCY5, ADGRB1, ADGRF4, ADGRG2, ADGRV1, ADM, ADM2, ADORA1, ADORA2B, ADRA1D, ADRB1, ADSS1, ADTRP, AGAP2, AGMO, AGTR1, AJUBA, ALDH1L1, ALOX5AP, ALPK3, AMN, AMOT, AMOTL2, AMPD3, ANKLE1, ANKRD1, ANKRD2, ANKRD33B, ANPEP, ANTXR2, ANXA10, ANXA13, AOX1, AP1M2, APOE, AQP1, ARG2, ARHGAP4, ARHGAP8, ARHGEF37, ARID3C, ARX, ASB4, ASNS, ATG9B, ATOH8, ATOSA, ATP2A3, ATP6V0A4, AVIL, AXIN2, AXL, B4GALNT2, BAAT, BAIAP3, BAMBI, BCL2L11, BCL3, BCL6, BDKRB2, BEAN1, BEGAIN, BIRC3, BMF, BMP2, BMP6, BMPER, BRME1, BTBD19, BTC, BTNL9, C11orf68, C11orf86, C1orf116, C2orf15, C3orf80, CA8, CACNA2D2, CACNB2, CACNG6, CALHM2, CALML6, CALY, CAPN14, CAPN5, CAPS, CARD11, CASS4, CASZ1, CBLN2, CBS, CCDC170, CCDC181, CCDC40, CCDC69, CCDC80, CCER2, CCL20, CCL24, CCN1, CCN3, CCN5, CCNG2, CCNP, CD244, CD38, CD82, CDH11, CDH16, CDH19, CDH23, CDH6, CDHR2, CDHR4, CDK5R2, CDYL2, CEACAM1, CES4A, CFAP251, CFAP70, CFAP96, CFH, CFHR3, CFI, CHAC1, CHL1, CHRNA9, CHST1, CIDEB, CIMAP1B, CIMAP1C, CIMAP3, CISH, CLDN2, CLSTN2, CLTRN, CLVS1, CNTNAP2, COL11A2, COL15A1, COL1A1, COL20A1, COL22A1, COL4A3, COL4A4, COL5A1, COL5A3, COL6A2, COL6A3, CORO2B, CORO6, COTL1, CP, CPA6, CPE, CPEB3, CPN1, CRCT1, CREB3L1, CREG2, CRIP2, CRYL1, CST1, CTNNAL1, CTSK, CTSO, CXCL12, CXCL8, CYP27C1, CYP2U1, CYP3A5, CYP4F12, CYRIA, CYS1, DACT2, DCDC1, DCHS2, DDC, DDIT4L, DENND2C, DIRAS3, DMBX1, DNAAF11, DNAH3, DNAH7, DNAI3, DNAJC12, DNAJC28, DNER, DOCK2, DPP4, DUOX2, DUSP15, DYSF, EBF4, ECM1, ECM2, EDN3, EFNB3, EGF, EHF, ELAPOR1, ELAVL2, ENO3, ENOX1, ENTREP2, EPHA4, EPHA5, EPN3, ETS1, EVI5L, F5, FAM131B, FAM13C, FAM47E, FAT3, FAT4, FBLN5, FBN1, FBXO2, FBXO32, FBXW10, FGA, FGB, FGG, FGL1, FHOD3, FIBCD1, FMO5, FN1, FNDC4, FOS, FOSB, FOSL1, FOXD4L1, FOXP1, FRAT1, FRMD5, FRMPD3, FSCN2, FUCA1, FURIN, FXYD6, GABBR2, GALNT12, GALNT16, GALNT5, GASK1B, GDA, GFAP, GFRA1, GJA1, GJB1, GJC3, GLIPR1, GLUL, GNG2, GNG4, GP6, GPR83, GPRC5B, GREM1, GRID1, GRIK2, GRIN3B, GRIP2, GUCA1B, HACD4, HDAC5, HEY2, HHLA2, HLA-DMA, HNMT, HOXD10, HRH2, HSD11B1, HSD11B1L, HTRA1, IFI16, IFI6, IFIT3, IFITM10, IFNE, IGDCC4, IGF2, IGFBP7, IGFL1, IGFL2, IGFL4, IGFN1, IGSF10, IL31RA, INHBA, INHBB, INPP4B, INSYN1, ITGA1, ITGA10, ITGA11, ITGA7, ITGAM, ITGAX, ITGB3, ITGB6, ITGB7, ITGB8, ITIH2, ITIH5, ITPKA, ITPR2, KCNB1, KCNC3, KCNE4, KCNG1, KCNJ16, KCNJ6, KCNN1, KCNT2, KIAA0825, KIAA2012, KLC4, KLHDC1, KLRG2, KNDC1, KPNA7, KRT4, KRT6A, KRT80, KRTAP4-1, L1CAM, LAMA2, LAMC2, LAPTM5, LARGE1, LCE3D, LCE3E, LCP1, LDHD, LDLRAD4, LGALS2, LGR5, LHX6, LMO1, LOC400499, LRMDA, LRP1, LRRC37A3, LRRC4B, LSP1, LTBP2, LTBP4, LUM, LY6K, LYPD3, MAGED4, MAML2, MAML3, MAN1C1, MANSC1, MAP1LC3A, MAP2, MAP3K14, MAP7, MAPK15, MATN2, MCOLN3, MFGE8, MFSD2B, MGAM, MMP1, MMP10, MMP2, MMP25, MOB3B, MR1, MRAS, MRC2, MROH2A, MTNR1A, MTSS1, MTSS2, MUC1, MUC12, MUC13, MUC2, MUC3A, MXD1, MYCBPAP, MYEOV, MYH15, MYH16, MYL5, MYOCD, MYPN, NALCN, NAPSA, NAV1, NCALD, NCF2, NCKAP5, NDRG2, NDRG4, NEB, NECTIN4, NEK10, NFATC4, NFKB2, NFKBIE, NFKBIZ, NHERF4, NHSL2, NID2, NIPAL2, NKAIN4, NKD1, NLGN3, NLRC5, NMNAT3, NNMT, NOVA2, NPC2, NPNT, NPTX1, NPTXR, NPY1R, NPY2R, NR0B1, NR1H4, NR4A1, NR4A2, NR4A3, NRXN3, NTRK3, NTS, NTSR1, NUPR1, NYNRIN, OASL, OBSL1, OPRL1, OR51E1, OR51E2, ORAI3, OVGP1, OXTR, P2RX6, P4HA3, PACSIN1, PAK3, PALM, PALMD, PAOX, PAQR6, PAX2, PAX6, PCDH1, PCDHA11, PCDHA8, PCDHGB2, PCK1, PCK2, PCSK5, PDE11A, PDE1A, PDE8B, PDGFRL, PDK4, PELI2, PGF, PGM2L1, PLA2G4A, PLCH2, PLEKHB1, PLEKHG1, PLEKHG4B, PLEKHG5, PLPPR3, PLSCR4, PLXNA3, PLXNA4, PLXNB3, PMEPA1, PNRC1, PON1, PON3, PPARGC1A, PPM1N, PPP1R14C, PPP1R16B, PREX1, PRG4, PRODH, PROS1, PRR15, PRR15L, PRRG4, PRRX2, PRSS27, PRSS3, PRSS35, PSCA, PTCH2, PTGER2, PTGS1, PTGS2, PTP4A3, PTPRR, PTX3, QPCT, R3HDML, RAB39B, RAB3B, RAD21L1, RAET1G, RARB, RASD1, RASGRP3, RASSF10, RASSF4, RBP1, REEP2, RET, RETREG1, RGPD5, RGPD6, RGS11, RGS20, RGS22, RHCG, RNASE4, RND1, RNF128, RNF150, ROS1, RPGRIP1, RRAD, RTEL1, RTN4RL2, S100P, SACK1A, SAMD11, SAMD9, SCARA5, SCART1, SCEL, SCG5, SCN1B, SCN3A, SELENBP1, SEMA3F, SEMA3G, SEPTIN1, SEPTIN4, SERPINA1, SERPINB11, SERPINB4, SERPINE2, SETBP1, SGCA, SH2D6, SH3PXD2A, SHANK1, SHC2, SHC4, SHROOM2, SIDT1, SLAMF7, SLAMF9, SLC12A5, SLC12A8, SLC17A3, SLC17A7, SLC22A15, SLC22A17, SLC25A42, SLC2A12, SLC2A5, SLC51B, SLC52A1, SLC5A10, SLC5A2, SLC6A12, SLC6A16, SLC6A17, SLC7A5, SLC7A9, SLCO1B1, SLN, SMAD3, SMIM14, SMLR1, SMOC1, SNAP25, SNED1, SOCS3, SORCS2, SOX21, SOX4, SPACA6, SPATA18, SPEG, SPNS2, SPOCD1, SPOCK1, SPOCK2, SPOCK3, SPON2, SPRED3, SPRY3, SPTB, SSPN, ST6GALNAC3, STC1, STC2, STING1, STRIP2, SULT1C2, SUSD2, SUSD4, SYCP2, SYNC, SYNGR4, SYT11, SYT13, SYT3, SYT5, TAFA3, TAGLN, TBC1D8B, TCIM, TCN1, TENT5B, TFEC, TGFBR1, TIMP4, TINAGL1, TLE2, TM4SF20, TMC4, TMEM163, TMEM232, TMEM255B, TMEM59L, TMEM74B, TMEM86A, TMEM8B, TMOD1, TMSB15B, TNFAIP6, TNFRSF19, TNFRSF25, TNFRSF9, TNS1, TNXB, TOB1, TP53INP1, TP63, TPPP, TPPP3, TRABD2B, TREM1, TRIM2, TRIM54, TRIM67, TRIML2, TRMT9B, TRO, TSPAN10, TSPAN8, TTC21A, UGT1A1, UGT1A6, UGT1A7, UGT2A3, UGT2B11, UGT2B4, UGT2B7, ULBP1, UNC13A, UNC5CL, UNC5D, UPK1A, UPK3B, UPP1, VANGL2, VASH2, VCAN, VEGFD, VMAC, VPS9D1, VSTM4, VWA5B2, WIPI1, WNT11, XKR9, YPEL2, YPEL3, ZC3H6, ZDHHC11B, ZMAT1, ZMAT4, ZNF10, ZNF221, ZNF223, ZNF503, ZNF554, ZNF608, ZNF713, ZNF846, ZSWIM3, ZSWIM5
Column: 41598_2025_9018_MOESM3_ESM.xlsx-control_vs_2µM_PRELP-Table_S4_Differentially_expressed_genes_between_control_and_2_µM_PRELP

Genes (723): ABCC6, ABCC8, ABLIM2, ABLIM3, ACER2, ACHE, ACSF2, ACSL5, ADAM19, ADAMTS10, ADAMTS13, ADAMTS2, ADCY5, ADGRB1, ADGRF4, ADGRG2, ADGRV1, ADM, ADM2, ADORA1, ADORA2B, ADRA1D, ADRB1, ADSS1, ADTRP, AGAP2, AGMO, AGTR1, AJUBA, ALDH1L1, ALOX5AP, ALPK3, AMN, AMOT, AMOTL2, AMPD3, ANKLE1, ANKRD1, ANKRD2, ANKRD33B, ANPEP, ANTXR2, ANXA10, ANXA13, AOX1, AP1M2, APOE, AQP1, ARG2, ARHGAP4, ARHGAP8, ARHGEF37, ARID3C, ARX, ASB4, ASNS, ATG9B, ATOH8, ATOSA, ATP2A3, ATP6V0A4, AVIL, AXIN2, AXL, B4GALNT2, BAAT, BAIAP3, BAMBI, BCL2L11, BCL3, BCL6, BDKRB2, BEAN1, BEGAIN, BIRC3, BMF, BMP2, BMP6, BMPER, BRME1, BTBD19, BTC, BTNL9, C11orf68, C11orf86, C1orf116, C2orf15, C3orf80, CA8, CACNA2D2, CACNB2, CACNG6, CALHM2, CALML6, CALY, CAPN14, CAPN5, CAPS, CARD11, CASS4, CASZ1, CBLN2, CBS, CCDC170, CCDC181, CCDC40, CCDC69, CCDC80, CCER2, CCL20, CCL24, CCN1, CCN5, CCNG2, CCNP, CD244, CD38, CD82, CDH11, CDH16, CDH19, CDH23, CDH6, CDHR2, CDHR4, CDK5R2, CDYL2, CEACAM1, CES4A, CFAP251, CFAP70, CFAP96, CFH, CFHR3, CFI, CHAC1, CHL1, CHRNA9, CHST1, CIDEB, CIMAP1B, CIMAP1C, CIMAP3, CISH, CLDN2, CLSTN2, CLTRN, CLVS1, CNTNAP2, COL11A2, COL15A1, COL1A1, COL20A1, COL22A1, COL4A3, COL4A4, COL5A1, COL5A3, COL6A2, COL6A3, CORO2B, CORO6, COTL1, CP, CPA6, CPE, CPEB3, CPN1, CRCT1, CREB3L1, CREG2, CRIP2, CRYL1, CST1, CTNNAL1, CTSK, CTSO, CXCL12, CXCL8, CYP27C1, CYP2U1, CYP3A5, CYP4F12, CYRIA, CYS1, DACT2, DCDC1, DCHS2, DDC, DDIT4L, DENND2C, DIRAS3, DMBX1, DNAAF11, DNAH3, DNAH7, DNAI3, DNAJC12, DNAJC28, DNER, DOCK2, DPP4, DUOX2, DUSP15, DYSF, EBF4, ECM1, ECM2, EDN3, EFNB3, EGF, EHF, ELAPOR1, ELAVL2, ENO3, ENOX1, ENTREP2, EPHA4, EPHA5, EPN3, ETS1, EVI5L, F5, FAM131B, FAM13C, FAM47E, FAT3, FAT4, FBLN5, FBN1, FBXO2, FBXO32, FBXW10, FGA, FGB, FGG, FGL1, FHOD3, FIBCD1, FMO5, FN1, FNDC4, FOS, FOSB, FOSL1, FOXD4L1, FOXP1, FRAT1, FRMD5, FRMPD3, FSCN2, FUCA1, FURIN, FXYD6, GABBR2, GALNT12, GALNT16, GALNT5, GASK1B, GDA, GFAP, GFRA1, GJA1, GJB1, GJC3, GLIPR1, GLUL, GNG2, GNG4, GP6, GPR179, GPR83, GPRC5B, GREM1, GRID1, GRIK2, GRIN3B, GRIP2, GUCA1B, HACD4, HDAC5, HEY2, HHLA2, HLA-DMA, HNMT, HOXD10, HRH2, HSD11B1, HSD11B1L, HTRA1, IFI16, IFI6, IFIT3, IFITM10, IFNE, IGDCC4, IGF2, IGFBP7, IGFL1, IGFL2, IGFL4, IGFN1, IGSF10, IL31RA, INHBA, INHBB, INPP4B, INSYN1, ITGA1, ITGA10, ITGA11, ITGA7, ITGAM, ITGAX, ITGB3, ITGB6, ITGB7, ITGB8, ITIH2, ITIH5, ITPKA, ITPR2, KCNB1, KCNC3, KCNE4, KCNG1, KCNJ16, KCNJ6, KCNN1, KCNT2, KIAA0825, KLC4, KLHDC1, KLRG2, KNDC1, KPNA7, KRT4, KRT6A, KRT80, KRTAP4-1, L1CAM, LAMA2, LAMC2, LAPTM5, LARGE1, LCE3D, LCE3E, LCP1, LDHD, LDLRAD4, LGALS2, LGR5, LHX6, LMO1, LRMDA, LRP1, LRRC37A3, LRRC4B, LSP1, LTBP2, LTBP4, LUM, LY6K, LYPD3, MAGED4, MAML2, MAML3, MAN1C1, MANSC1, MAP1LC3A, MAP2, MAP3K14, MAP7, MAPK15, MATN2, MCOLN3, MFGE8, MFSD2B, MGAM, MMP1, MMP10, MMP2, MMP25, MMP28, MOB3B, MR1, MRAS, MRC2, MROH2A, MTNR1A, MTSS1, MTSS2, MUC1, MUC12, MUC13, MUC2, MUC3A, MXD1, MYCBPAP, MYEOV, MYH15, MYH16, MYL5, MYOCD, MYPN, NALCN, NAPSA, NAV1, NCALD, NCF2, NCKAP5, NDRG2, NDRG4, NEB, NECTIN4, NEK10, NFATC4, NFKB2, NFKBIE, NFKBIZ, NHERF4, NHSL2, NID2, NIPAL2, NKAIN4, NKD1, NLGN3, NLRC5, NMNAT3, NNMT, NOVA2, NPBWR1, NPC2, NPNT, NPTX1, NPTXR, NPY1R, NPY2R, NR0B1, NR1H4, NR2E3, NR4A1, NR4A2, NR4A3, NRXN3, NTRK3, NTS, NTSR1, NUPR1, NYNRIN, OASL, OBSL1, OPRL1, OR51E1, OR51E2, ORAI3, OVGP1, OXTR, P2RX6, P4HA3, PACSIN1, PAK3, PALM, PALMD, PAOX, PAQR6, PAX2, PAX6, PCDH1, PCDHA11, PCDHA8, PCDHB16, PCDHGB2, PCK1, PCK2, PCSK5, PDE11A, PDE1A, PDE8B, PDGFRL, PDK4, PELI2, PGF, PGM2L1, PLA2G4A, PLCH2, PLEKHB1, PLEKHG1, PLEKHG4B, PLEKHG5, PLPPR3, PLSCR4, PLXNA3, PLXNA4, PLXNB3, PMEPA1, PNRC1, PON1, PON3, PPARGC1A, PPM1N, PPP1R14C, PPP1R16B, PREX1, PRG4, PRODH, PROS1, PRR15, PRR15L, PRRG4, PRRX2, PRSS27, PRSS3, PRSS35, PSCA, PTCH2, PTGER2, PTGS1, PTGS2, PTP4A3, PTPRR, PTX3, QPCT, R3HDML, RAB39B, RAB3B, RAD21L1, RAET1G, RARB, RASD1, RASGRP3, RASSF10, RASSF4, RBP1, REEP2, RET, RETREG1, RGPD5, RGPD6, RGS11, RGS20, RGS22, RHCG, RNASE4, RND1, RNF128, RNF150, ROS1, RPGRIP1, RRAD, RTEL1, RTN4RL2, S100P, SACK1A, SAMD11, SAMD9, SCARA5, SCEL, SCG5, SCN1B, SCN3A, SELENBP1, SEMA3F, SEMA3G, SERPINA1, SERPINB11, SERPINB4, SERPINE2, SETBP1, SGCA, SH2D6, SH3PXD2A, SHANK1, SHC2, SHC4, SHROOM2, SIDT1, SLAMF7, SLAMF9, SLC12A5, SLC12A8, SLC17A3, SLC17A7, SLC22A15, SLC22A17, SLC25A42, SLC2A12, SLC2A5, SLC51B, SLC52A1, SLC5A10, SLC5A2, SLC6A12, SLC6A16, SLC6A17, SLC7A5, SLC7A9, SLCO1B1, SLN, SMAD3, SMIM14, SMLR1, SMOC1, SNAP25, SNED1, SNX2, SOCS3, SORCS2, SOX21, SOX4, SPACA6, SPATA18, SPEG, SPNS2, SPOCD1, SPOCK1, SPOCK2, SPOCK3, SPON2, SPRED3, SPRY3, SPTB, SSPN, ST6GALNAC3, STC1, STC2, STING1, STRIP2, SULT1C2, SUSD2, SUSD4, SYCP2, SYNC, SYNGR4, SYT11, SYT13, SYT3, SYT5, TAFA3, TAGLN, TBC1D8B, TCIM, TCN1, TENT5B, TFEC, TGFBR1, TIMP4, TINAGL1, TLE2, TM4SF20, TMC4, TMEM163, TMEM232, TMEM255B, TMEM59L, TMEM74B, TMEM86A, TMEM8B, TMOD1, TMSB15B, TNFAIP6, TNFRSF19, TNFRSF25, TNFRSF9, TNS1, TNXB, TOB1, TP53INP1, TP63, TPPP, TPPP3, TRABD2B, TREM1, TRIM2, TRIM54, TRIM67, TRIML2, TRMT9B, TRO, TSPAN10, TSPAN8, TTC21A, UGT1A6, UGT1A7, UGT1A8, UGT2A3, UGT2B11, UGT2B4, UGT2B7, ULBP1, UNC13A, UNC5CL, UNC5D, UPK1A, UPK3B, UPP1, VANGL2, VASH2, VCAN, VEGFD, VMAC, VPS9D1, VSTM4, VWA5B2, WIPI1, WNT11, XKR9, YPEL2, YPEL3, ZC3H6, ZDHHC11B, ZMAT1, ZMAT4, ZNF10, ZNF221, ZNF223, ZNF503, ZNF554, ZNF608, ZNF713, ZNF846, ZSWIM3, ZSWIM5
Column: 41598_2025_9018_MOESM3_ESM.xlsx-control_vs_2µM_PRELP-Unnamed_6

Genes (63): ADAMTS10, ADAMTS13, ADAMTS2, BCL3, BMP2, CCDC80, CCN1, CCN3, CHL1, COL11A2, COL15A1, COL1A1, COL20A1, COL22A1, COL4A3, COL4A4, COL5A1, COL5A3, COL6A2, COL6A3, CPA6, CRIP2, CTSK, ECM1, ECM2, FBLN5, FBN1, FN1, FURIN, GFAP, HTRA1, IGFBP7, ITGA7, ITGAX, ITGB3, ITGB6, ITGB8, LAMA2, LAMC2, LTBP2, LTBP4, LUM, MATN2, MFGE8, MMP1, MMP10, MMP2, MMP25, MUC3A, NFKB2, NID2, NPNT, SERPINA1, SERPINE2, SMOC1, SPOCK1, SPOCK2, SPOCK3, SPON2, TINAGL1, TNXB, VCAN, WNT11
Column: 41598_2025_9018_MOESM4_ESM.xlsx-Sheet1-Table_S5_Differentially_expressed_genes_between_control_and_2_µM_PRELP_assigned_to_ECM-related_GO_categories

Genes (63): ADAMTS10, ADAMTS13, ADAMTS2, BCL3, BMP2, CCDC80, CCN1, CHL1, COL11A2, COL15A1, COL1A1, COL20A1, COL22A1, COL4A3, COL4A4, COL5A1, COL5A3, COL6A2, COL6A3, CPA6, CRIP2, CTSK, ECM1, ECM2, FBLN5, FBN1, FN1, FURIN, GFAP, HTRA1, IGFBP7, ITGA7, ITGAX, ITGB3, ITGB6, ITGB8, LAMA2, LAMC2, LTBP2, LTBP4, LUM, MATN2, MFGE8, MMP1, MMP10, MMP2, MMP25, MMP28, MUC3A, NFKB2, NID2, NPNT, SERPINA1, SERPINE2, SMOC1, SPOCK1, SPOCK2, SPOCK3, SPON2, TINAGL1, TNXB, VCAN, WNT11
Column: 41598_2025_9018_MOESM4_ESM.xlsx-Sheet1-Unnamed_1

Paper: PMC12241546
